Source: Rummagene, which extracts columns of genes from supplementary tables. Genes are given as human symbols even where the study used another organism, and not in the table's order.

Genes (9): CYP3A4, ARG2, PEMT, CYP2E1, PTDSS1, PTDSS2, FADS2, IL6, LCAT
Column: fphar-11-00858.nxml--Genes
Caption: 2−△△CT method (Livak and Schmittgen, 2002). The sequences of the primers were listed in **Table 2**  Primer sequences of target genes for ratsβ-actinIL-6IL-1βTNF-αPEMTLCATPLA2PTDSS1PTDSS2FADS2CYP2CCYP3A4CYP2E1ARG2

Paper: PMC7295953
